Paper: PMC5839716
Source: Rummagene, which extracts columns of genes from supplementary tables. Genes are given as human symbols even where the study used another organism, and not in the table's order.

Column: mat-64-e11-s001.docx-0-Patient
Genes (5): CACNA1E NLRP3 NDUFB6 CACNA1B CACNA1A
